Paper: PMC10025347
Gene lists read by software from the paper's tables and supplementary files (Rummagene). Names were converted to human gene symbols, whatever the organism studied; row order is not kept.

Column: Table1.DOCX-0-GENE_NAME
Caption: Click here for additional data file
Genes (6): CXCL3, CXCL1, IL17A, MMP9, LCN2, CXCL2

Column: Table1.DOCX-1-Name
Caption: Click here for additional data file
Genes (26): FGR, IL36G, ITGAM, MMP13, CD300LF, IL36RN, SELL, IL17A, IL1B, MPO, DEFB4A, CD22, CXCL2, SLPI, LCN2, S100A8, CD79B, TLR1, SPRR1B, LCE3D, CCL20, SPRR2D, LCE3E, PTGS2, TREM1, LTF

Column: Table1.DOCX-2-Name
Caption: Click here for additional data file
Genes (9): IL6, LRP2, IL10, MMP9, SAA1, MMP2, MC4R, IL17A, TIMP1
